Paper: PMC12390769 (part 15 of 23)
Gene lists read by software from the paper's tables and supplementary files (Rummagene). Names were converted to human gene symbols, whatever the organism studied; row order is not kept.

Column: CTM2-15-e70449-s002.xlsx-Table_S18-Unnamed_343
Genes (181): CKAP4, NPC2, SHANK2, IQSEC1, HACD3, CNTNAP1, P2RX7, GNB2, MAP6, JPT1, UCHL1, FKBP2, PCBP2, MAPRE3, ARPC1B, CRMP1, CCDC127, RTN4IP1, SEPTIN5, RIMOC1, HSPH1, SNX27, FIS1, ATP2B2, SACM1L, RABGGTB, GNPDA1, CAPZB, BIN1, ANKH, SORBS2, NDUFB6, FCSK, B2M, VAT1L, MCU, CPT1A, CEP170B, RHEB, FSD1, RAP1GAP, NDEL1, PGM1, NECAB2, RAP1B, PABPN1, SERINC1, HPCAL4, VGF, MYDGF, LMAN2, SORD, RAB1B, MARK2, RPL15, EPHX1, GABRG2, TECR, ADAM10, LCP1, CRK, PLCXD3, TK2, CLDND1, MAP2K7, PARK7, TARS3, PTMS, ACTR3B, CRACDL, TPT1, COPB2, MSN, PYGB, VAPA, ACYP1, GIT1, CISD2, ADCY5, NUAK1, OXR1, ME1, UBE2Q1, THEM6, NCLN, ATP2C1, RPS9, PODXL2, AGAP1, NDUFB8, COPA, STOML2, SAR1B, EFEMP1, STAT1, AQP1, LAMTOR5, TOM1, MAPT, NUMBL, IQGAP1, ARPC2, KCNA2, RAB5B, ISG15, LY6H, NSDHL, SORL1, RAP1GAP2, PSMA4, NONO, CNRIP1, PBDC1, VPS13D, NDRG1, GBP1, IGSF9B, FRRS1L, EIF6, PSMB5, ALDOC, VPS26A, ATP6V0D1, ARF4, RPL18A, NBAS, SPRYD7, VCP, BSN, CLTA, BLOC1S2, DGKG, HSPA8, SPECC1, PSMB8, GLO1, HLA-A, CAPN1, MRPL46, RPL4, SNRNP70, FCGBP, PSAP, CALM3, PDCD5, STRAP, EMC2, PSPC1, ACSS2, PTPMT1, GNAI2, DLG2, GPRIN1, FBL, EIF4A1, PSD3, RFTN1, PFDN4, AQP4, ATRN, ANXA4, CTSB, PCDH1, AAK1, SNRPA1, LIN7C, FARSB, COX7A2, FABP7, SAMM50, SYN1, ICAM5, ASAH1, DYNC1I1, TAGLN2, ACO2, SEC62, SH3GL2, PDXP, MVD, NBEA

Column: CTM2-15-e70449-s002.xlsx-Table_S18-Unnamed_350
Genes (156): PFKM, GPD1, RHEB, GNPDA2, SLC4A10, WASF2, PGLS, GPRC5B, BLVRB, MRPL23, OXCT1, VPS45, FIG4, HACD3, ASPH, POLR2H, MRPL19, AP3B1, NDUFS8, HGS, CRMP1, APMAP, TOMM7, BTN3A3, RIMOC1, H1-10, SORD, RAB35, HSPA8, MAP6, LMBRD2, SRM, VPS26A, GABBR1, RPS21, ENSA, GNAZ, RAB1B, MYO5C, GART, MTCH2, AP2S1, SLC17A6, DYNC1I1, SGPL1, ISG15, ARL6IP5, LONRF2, CTNND1, ERBIN, UQCR10, KHSRP, SH3BGRL3, ARAP1, PAK1, GRK5, TMEM245, LAMTOR5, IDH2, CHGB, WASF1, PSMA4, CXADR, LMAN2, NDUFB8, SLC25A4, PYGB, SNX2, FN3K, SHANK1, EPHX1, MICOS13, AAK1, PDXP, OXR1, UBXN4, CADM3, BLOC1S2, ALDH4A1, SEC61A1, ALDOC, LRBA, DRAP1, CCDC93, MT-ND4, PKP4, CACNG3, CAPN1, SLC27A1, SERINC1, TP53BP1, HNRNPUL2, RAP1GAP2, EBP, MOBP, SCN2A, PTPRN, NPTXR, HYOU1, DGKA, QPRT, AGAP2, RDX, MVD, SAMM50, BCAP29, ACTR3B, SLC25A10, PRKAR2B, ATP6AP1, SSR1, POLR2B, PODXL2, GPRIN1, HDAC2, GIT1, ADAM22, NAP1L4, SEC22B, AQP4, FNBP1, VTA1, ABCF1, APOB, TARS3, DGLUCY, PLXNA4, SERPINC1, ABLIM2, KCNA2, NDUFA3, ABHD17B, MCU, CEP170B, RABGGTB, PLPPR2, TXN, MARK2, PSPH, NBEA, ISLR2, ACAT2, SORBS2, ALKBH4, FBL, SV2B, BOLA2B, LUC7L2, CUL1, PSMA2, LY6H, SDHD, DHRS4, ADAM10, ADAM23, WDR7

Column: CTM2-15-e70449-s002.xlsx-Table_S18-Unnamed_357
Genes (414): MAP7D1, CPNE5, PCYT2, SLC8A2, ASS1, RAP1GAP, NUMBL, TMT1A, NRXN3, SGSM1, SLC17A7, OXCT1, SNRPB, SYNGR3, VPS26B, TARS1, HYOU1, MAG, SYN1, PCDH1, NAPG, ATP6V1A, SORL1, SERINC1, CNTN2, NONO, ACTR3B, ATP6V0D1, ADD1, SLC2A1, LRRC59, VAT1L, CHL1, PRKAR2A, PAFAH1B3, FABP7, GRHPR, GNAO1, NECAP1, SART3, SEC24C, MYO1D, PPP3CB, CPLX2, MAP2K4, CRTAC1, PRRT2, HLA-A, CDC42, PPA1, GDPGP1, PTPMT1, PAK2, YWHAE, OGA, PPIB, DNAJA3, LMAN2, PTPRN, ANK2, SYN3, ACO1, IQGAP1, PTBP2, OSBPL2, CKMT2, HNRNPA3, NDUFA13, GNG2, DHX15, RBFOX1, LONP1, ADAM23, FABP3, SYN2, IDH3B, IFIT3, TMED10, IST1, RUVBL1, ADAM22, AAK1, PPP1R14A, PALM, SUCLG1, INA, MAPT, GPM6A, SYNGAP1, HAPLN4, ELMO2, ME3, MAP2, DKK3, STRAP, LINGO1, NDUFS8, HAX1, PHF24, VPS50, SLC25A13, ABI2, GNB2, ILF3, ANLN, NPTXR, RAB5B, RAB3C, BSN, ASRGL1, FLNB, DYNC1I1, TBC1D15, EEF1D, ADAM10, STUM, CAMKV, AGRN, AP2A2, CRIP2, DBNL, HARS1, TAB1, NLN, NT5DC3, SFXN3, ERLIN2, BASP1, EIF4G2, MAL2, RPSA, CARNS1, ATP6V1H, SH3GL2, STXBP5, CHGB, BCAT1, MARK2, PGRMC1, HDHD2, ABR, ADK, DLG2, PSD3, MPP2, BNIP1, AP2B1, ETFA, HGS, SPARCL1, NEFH, UCHL1, SPRYD7, LAMA2, ACAT2, RAB1A, CAMK2D, ACSL6, NUDT5, CLTC, ACTN2, SLC30A3, CDC50A, RPS9, HRAS, NDUFAB1, TIMCC, RAB6A, MARCKS, NDUFB11, CPT2, ATP2B4, KCNAB2, PRKCD, ALDH1L1, DNAJC5, JPT1, TARS3, SCAMP3, TMX4, PHKA1, WDR7, AIFM1, RPS13, FBXO2, MYH9, TLN2, PITPNA, TXN, SCFD1, PPP2R1A, SKIC3, SHISA7, GMPPB, USP5, ARHGAP1, SEC13, TMX1, NEFL, HNRNPU, MVP, CNRIP1, PGM2L1, GCLC, DDX3X, EIF5, PTK2B, PAK1, EFEMP1, PEPD, XRCC5, CDH13, STX7, RNASE1, DHX9, PTGES2, PGK1, RNH1, CTNND2, PMP2, PLCL1, MCU, FARSB, ARHGAP5, DPP6, GIT1, MACROD2, GCDH, RTN1, RYR2, DNAJC6, SHPK, CMAS, ME1, CYFIP2, FAM120A, MAPRE2, CADM3, PCCB, NECAB2, DDT, MAPK1, RTRAF, PRKACA, RAP1GAP2, SEPTIN11, LIN7C, QKI, GAA, CPNE8, NRCAM, FRRS1L, NOS1, CRMP1, ERMN, MPP1, ECI2, SEC61B, NCAM1, RAP2A, TPR, DNM1, H1-5, GFRA2, ABHD10, PDE2A, ARSA, SNCG, CORO1A, GNB5, DPP10, RPS16, PIP4K2A, BTBD17, MBOAT7, PCBP2, DDX39B, MRPS23, ICAM5, CCDC6, FHL1, PSMA4, SNX5, GDA, GATD3, DCTN1, TUBA3C, PRKAR2B, ACOX1, SLC12A5, AP3B2, KCNA2, FAHD1, EEFSEC, SEC62, PPIL3, ARF4, FDPS, GLUD1, TGM2, PRKCB, ILF2, SEPTIN4, ACSS1, LGI3, ARFGAP1, VGF, ILK, IDH1, ARHGAP35, ALDH1A1, KBTBD11, ANXA6, PVALB, PACS1, BAIAP2, DEK, KTN1, L1CAM, AMPH, ARL15, CACNA2D1, PPP1R1B, VPS13D, CPE, RHOT1, PRCP, GPX4, COPS8, ATL1, ATP6V0A1, REEP1, TRAPPC11, CLASP1, CPNE4, SEPTIN9, GAD2, CMPK1, C2CD4C, UQCRH, RPL4, YWHAH, TBC1D24, H4C2, ASAH1, LDHA, B2M, IQSEC1, TUBB3, RPN1, PPT1, SAFB, COASY, NPC2, UBA2, BGN, RAB3A, OXR1, TPRG1L, MACROH2A1, AGAP2, NPTX1, FN3K, ELMO1, SNRNP70, SIRPA, PRKCG, ABHD11, LSM12, GMFB, ACOX3, PFKL, MAPRE3, TXNDC12, PSMD6, AKT3, PDHB, HNRNPM, RPS6, MINK1, HIBADH, NUAK1, RPS18, IPO7, LY6H, CEP170B, MRPS26, GPR37L1, PPP1R9A, MOBP, PRPSAP1, CHMP5, ACTR1A, SLC25A22, PCCA, GPRIN1, GSDME, SEPTIN6, SYNPO, TXN2, MAPK3, PODXL2, GDAP1L1, SLC6A11, TFAM, DDX17, TIAM1, GNAI3, COTL1, CRYM, CFH, HNRNPH1, TAGLN2, FH

Column: CTM2-15-e70449-s002.xlsx-Table_S18-Unnamed_364
Genes (414): CCT3, PPM1F, MICU1, CLASP1, FLII, HADHA, FRRS1L, FKBP2, HCFC1, VTA1, SLC12A5, PVALB, SNX2, CEP41, AGAP2, CC2D1A, MBOAT7, PRKCA, WASHC5, SLC17A7, CNTN2, STXBP5, PLCXD3, MAPT, GNB5, NECAB1, ARF4, GJA1, TRIO, ATP6V0A1, ASS1, NECAB2, FN3K, RPS9, ARHGAP5, MCU, RAP1GAP, CNRIP1, RECQL, CPNE5, ERO1A, AKAP12, RAB6A, DGLUCY, PRKAR2B, MTX3, SEC22B, IQGAP1, CYFIP1, NME1, COA3, OSBPL1A, PFAS, PIP4K2A, SH3GLB2, VPS13D, TMEM263, NEFH, HGS, ENPP6, ETHE1, MACF1, XRCC5, MAPRE3, DBT, FDPS, NLGN3, QARS1, RALBP1, SEPTIN11, VPS26B, PKM, MT-ND5, DSTN, CMPK1, GDA, ACLY, DLG2, CARMIL2, SLC6A17, PCK2, LDHA, SLC25A13, NDUFS3, RPL23A, CYRIA, NCAM1, CCT4, PRKCG, MRPS26, FASTKD2, PTPRN, RABGGTB, SNX5, SH3GL2, OSBPL6, SNCG, PACS1, AP2A2, BLMH, ABLIM2, DBN1, CTNND2, IQSEC1, PSMA2, GATD3, MVD, LGI3, FHL1, DNAJB2, NUDT16, MAP7D1, SIRPA, EIF2S3, ADIRF, LRRC7, GIT1, SLC1A4, PDHX, TARS3, RHOA, CCDC6, ESYT1, COTL1, PGRMC1, SLC30A3, SYN1, PODXL2, PDHB, UCHL1, RTCA, PAFAH1B3, NPTX1, AAK1, L2HGDH, DGKB, TIMM44, KCNAB2, CRMP1, PCSK1N, SEPTIN9, NUDT3, CA4, MARS1, BECN1, UBE2V2, DEK, PCBP2, STUM, CSNK2A1, CDC50A, CPE, PEBP1, ATL1, NUMBL, IFIT3, CHI3L1, SNX27, H1-2, ADSS2, PLXNA1, RAC1, NUP93, TIMM50, EPHA4, MARCHF5, F8A1, PRRT2, FKBP5, CRACDL, FTL, FXYD6, AIMP1, CAMKV, NUCB2, BLOC1S2, CERS1, SGIP1, DST, ACTR3B, LONP1, NRCAM, GABRA3, PTGR1, PPIB, OPCML, DNAJA3, CHGB, PGLS, SPRYD7, MMS19, SNX9, EPN1, HACD3, L1CAM, POLR2B, NGEF, AKT3, NAP1L1, PCYT2, TUBB3, GPRIN1, AP2B1, CAPN1, ELMO1, MICOS13, RAB3C, CARNS1, DPP6, ABHD10, KIF5C, CAND1, TMED2, ATE1, PIP4K2C, GUCY1B1, ATP5F1C, TUBA8, MAP2, PPT1, CASKIN1, NPTXR, EIF5, CST3, RPS24, MYO1D, SARS1, GAA, PSD3, MYH14, RAP1GAP2, TSPAN15, HIP1R, TXN, ICAM5, HAPLN4, CLCN4, ME1, WBP2, RPS18, MAP1B, TPD52L2, SFXN3, SLC27A1, NBAS, DPYSL3, JPT1, ADD1, PSAT1, NCKIPSD, NDUFB11, MAL2, TMEM167A, ACSL1, GSDME, COQ10B, CISD2, DPP10, CAMK2D, KNDC1, SLC8A2, DMXL2, PCDH1, DLG3, SNRNP200, SNRPB, AMPH, PRPF8, CHL1, NDUFS4, KCNA2, SAMM50, SORL1, MAPK3, EIF4G2, NDRG1, ADCY1, INA, TMT1A, THEM6, VPS18, IDH1, SYN2, AIFM1, DYNC1I1, MFN2, UQCRC2, GRK5, ACSS1, PCLO, SEC24C, FIS1, LY6H, TPP2, SYNJ1, OPTN, RELCH, PPP3CB, USP5, ITGA6, FAHD1, CHMP1B, MYH9, PPP1R14A, SCAMP5, VPS45, PHF24, SKIC2, ETFA, APEH, PALM, NEFL, OTUD7B, ACTN2, CYRIB, ME3, CORO1A, STX8, CCDC136, GNB2, DFFA, ALDOA, HNRNPU, NDUFA9, PLS3, PSMD5, VGF, RIDA, DHX9, TBC1D15, EGFR, BCKDHB, DMTN, MVP, SYNPO, GNG2, SMIM12, SEPTIN2, BSN, QKI, FBXL16, FABP7, NECTIN1, PMP2, CEP170B, ADAM23, RPL27A, RAB27B, RPS16, LIPA, HCN1, SPARCL1, LARS1, LMAN2, PSMA4, DBNL, FAM120A, GNAO1, CAMK2G, CAPNS1, TBC1D10B, PRMT1, SYT12, TPRG1L, FABP3, PSMD6, ATP6V0D1, MARCKS, CRIP2, CCNF, SULT4A1, UQCR10, FKBP3, MAPK1, ANXA6, GET3, COPS7B, PCDH9, PANK4, SYN3, PIK3R4, HDDC2, DDX39B, NEFM, GRM2, TLN2, UQCRH, RAB3A, KIF5B, PREP, TARS1, ISOC2, PRCP, ARHGEF7, NRXN3, SELENOW, PRKDC, STX7, OXR1, AP3B2, CPLX2, MARK2, MPP1, BCAT1, COPG2, BROX, ACSL6, SYT2, PDE2A, WIPF2, ADAM22, MAP6, SLC44A1, BANF1

Column: CTM2-15-e70449-s002.xlsx-Table_S18-Unnamed_371
Genes (200): UBA6, CDH13, ACADVL, NPC2, SLC39A10, KHSRP, JPT1, CHGB, EIF5, NUDT21, DDOST, AP2A2, NEFH, VAT1, ACYP1, PREB, PARS2, CD47, DYNC1LI1, PCBP1, AP3B2, MT-ND1, DLG2, TTC9, PSPC1, PAFAH1B3, CRACDL, ATP2A2, ATP6V0D1, MAL2, ACOT1, BIN1, CAMKV, MRPS9, LINGO1, MARCKS, CLTA, DNAJC13, GPRIN1, ABI1, C2CD5, CAMK4, ALDOC, NUMBL, TAGLN2, SAMM50, APLP2, TATDN1, KRT6A, PFAS, ATP5F1D, LSM3, STT3B, HINT1, NECAB2, HNRNPK, NDUFAF3, ACTR3B, FXR1, SEPTIN9, BLOC1S2, CTSD, CRYM, SFXN3, PDXP, RAB4A, AKT3, CEP170B, PSMB5, RPN1, RIDA, RAP1GAP2, MYDGF, RNF7, OGA, CNTN2, TFRC, MAP6, GNB5, RTN1, GSDME, TPPP3, STOML2, PNMA8B, OXR1, PDHB, SPARCL1, NECAP1, TUBB6, SLC7A14, APMAP, ADCY1, PTPRN, NLGN3, CNRIP1, VGF, ARFGAP1, HARS1, FN3K, OXCT1, ARHGDIB, GIT1, TLN1, ICAM5, AKR1C2, DYNC1I1, NPTXR, MSI2, ANXA6, CYFIP1, RABGGTB, S100A1, MSN, ANXA1, AAK1, CLASP1, ISLR2, DNAJC5, MPP2, RAPGEF4, BLTP3A, TRAPPC10, GRM2, STMN1, TLN2, RTCA, CCNF, CKAP5, SKIC3, CRMP1, COPS8, ARSA, PODXL2, RPS16, PLXNA4, ARF4, RAB3A, ISG15, MICOS13, SPRYD7, MVD, ALDH6A1, SNCG, ABLIM2, DLG3, NAPB, ALDH2, NAMPT, OTUD7B, MAP7D1, AMPH, IQSEC1, RPN2, ITGB2, SEPTIN11, CORO2A, EXOC4, AGAP2, BSN, ADSS2, SRM, PPIB, PSMD8, ALDH4A1, YWHAE, STRAP, GATM, SEC62, YKT6, RGN, IQGAP1, ALCAM, VPS13D, SLC30A3, CAPN1, PAIP1, MTMR12, ACTN2, NOS1, LCP1, NBAS, SLC27A1, NPEPPS, ANXA4, TUBB3, GNAI3, ERC2, RPS21, MARK2, SAR1B, CAPS, ARL6IP5, MYO1D, PSIP1, TSLIG3B, LMNB2, FIS1, PRKAR2B, MECP2, MYH9

Column: CTM2-15-e70449-s002.xlsx-Table_S18-Unnamed_378
Genes (208): RAB14, ALDH1A1, GAPDH, DGKB, EPN1, ADIRF, RPS21, TXN2, WDR7, ARF4, SH3BGRL3, RELCH, RPSA, PALM, CNRIP1, PSMA4, PEPD, CAMKV, MRAS, TUBB3, NDUFB1, MARK2, OSBPL1A, BTN3A3, HBA2, AGAP2, PDHA1, C3, RAB21, FKBP5, SNAPIN, FLNA, VGF, ALDH2, ALDH16A1, FIS1, CKAP5, SYT11, PVALB, L2HGDH, PIP4K2A, SLC30A3, CRACDL, RPN1, ACTR3B, GSTK1, NBAS, AMPH, MTMR7, SLC25A1, KIAA1191, ADAM23, CPNE5, HAPLN4, NRXN3, CAPN1, GABRA2, ASAH1, CDC50A, H3-3A, UGP2, NRXN2, MYO1D, PDE1A, SEC22B, DBNL, SFXN3, SLC25A10, MAL2, CTNNB1, NECAP1, PDXP, ERMP1, NECAB2, RIMOC1, NNT, USP5, CMAS, ARFGEF3, GUCY1A1, RPL8, RPL27A, AVL9, DHX15, DNM3, ELOC, ASS1, PCSK1N, SPP1, STOML2, SCN2B, PFDN4, DMXL2, ATP6V0A1, SHANK3, AP2A2, CRMP1, DYNC1I1, NOS1, NQO2, NIPSNAP1, RPS16, EPB41L2, TK2, IQGAP1, ATP6V0D1, BRSK2, DCTN1, SDHD, IQSEC1, GSDME, LUC7L2, PSPC1, SLC2A13, CC2D1A, LY6H, LTA4H, ALDH6A1, TARS3, ICAM5, SHANK1, CSPG5, TSC2, GIT1, NPTXR, ATP6V1H, FN3K, RABGGTB, TTC9, FKBP2, ZDHHC5, SLC6A17, PPME1, TFAM, CRYM, RPL4, DDAH1, SLC20A2, PTPMT1, SLC4A8, HMGB2, FABP7, PDIA6, TMEM263, EIF2B2, BSN, CORO1A, RALBP1, ITSN1, SERINC1, PPM1A, MTMR12, PLEKHO2, BSG, WASHC3, ACAA2, ELMO2, IDH2, AQP4, RPL30, SPARCL1, NUMBL, CHMP1B, CDH13, GSTP1, DCXR, ERC1, MICOS13, SHANK2, PSMA2, MRPS26, NARS1, CNTNAP2, HSPA5, GNL1, SPRYD7, MECR, NEFM, BLOC1S2, BABAM2, NEFH, TMOD2, RAB1B, ITGA6, ISG15, TMX1, ANXA6, LSAMP, RPS3, GSTO1, SUCLA2, PPM1H, ATP8B3, CZIB, PTPRN, STIP1, HEBP2, RHEB, ACADVL, NDUFC2, VTN, PCBP2, FH, HGS, BRSK1, NEFL, RAP2B, MYL6B

Column: CTM2-15-e70449-s002.xlsx-Table_S18-Unnamed_385
Genes (318): HNRNPM, PAK1, SLC17A6, WDR7, PITHD1, SEC62, NUDT5, ANK2, ASAH1, ANXA6, NDUFS8, UGP2, BSN, CEND1, NDUFB6, CRYM, ACADVL, PSMA4, ATP6V1D, PSPH, ALB, SYT1, CAPNS1, RPL21, PIP4K2A, TMEM160, SEPTIN6, IGSF8, AKT3, TFAM, ALDH6A1, CAMK2A, NUCLEOLIN, PTGFRN, PEBP1, RPS7, NTM, NPTXR, ATP6V0D1, TMX1, BLMH, NUCB2, FXYD6, L1CAM, TLN2, SEPTIN2, EEF1D, ACYP1, EIF4G2, NUMBL, CD200, ARHGEF7, HSPA4L, PARK7, ACYP2, MARCKS, SLC2A1, SYN1, NEFH, QKI, SLC6A17, RPS16, MRPL13, SARM1, GIT1, GNB5, PACSIN1, FLII, PLP1, GNPDA2, CLINT1, EPB41L2, SKIC2, HECW2, DOCK4, AGAP2, TNC, DAGLB, PSMA2, PCDH1, KCNA2, LY6H, HNRNPD, DLG2, CRMP1, PRKAR2B, UNC5A, SYN2, COTL1, ACTR3B, PHKA1, AMPH, ALDH4A1, DLG3, DGLUCY, ATP6V1A, SLC25A13, CTNND2, PSD3, PPP1CA, PDE2A, MAL2, MPDU1, AQP4, EFEMP1, HSPB8, GPD1, RAP1B, MSN, MRPS23, MPP2, PADI2, AGRN, OPA1, RAB1A, CPNE5, ANLN, RAPGEF4, ACLY, SESTD1, SKIC3, ACAN, ABLIM2, NDRG1, PSMA5, SEPTIN4, NECAB2, SHANK2, MAPT, YARS1, UQCC2, PSPC1, IARS2, PMP2, ANXA1, VWA1, TMX3, CAMK2D, ISG15, NDUFV3, NUP93, PPM1B, VGF, TRIO, TP53BP1, RTN1, KCNAB2, STX1A, ATP6V0A1, COQ5, ADSS2, DNM1, ELMO1, PRRT2, NEFM, SAR1B, ITSN1, CPT1A, CLTC, TLN1, AP2A1, HPCA, NECAB1, KHSRP, CLTA, LRG1, PPP1R1B, BLOC1S2, IQSEC1, PPP2R2C, GLTP, CADM3, SEC61B, ABHD11, AGT, LGI3, SLC30A3, JPT1, CNTN2, SYNGAP1, RAB3A, HPCAL4, SLC17A7, DDOST, TPRG1L, FMNL2, THEM6, CLDN11, MAPK1, HLA-A, RPS24, SLC8A2, OPCML, COPS3, TBC1D15, TAGLN2, PPM1H, RBM14, NBAS, KIAA0513, ELOC, PPP1R14A, NDUFA6, SORBS2, MADD, NPC2, MINK1, NRXN3, NECAP1, GPRIN1, NEFL, ADAM23, PGM1, KCND3, CAPS, PSIP1, HGS, CAVIN2, FRRS1L, MIF, HADHA, AP2A2, CFL1, UBA6, DYNC1I1, CHGB, GNB2, DGKB, TMEM263, MYL6B, CAMK4, TARS3, NPTX1, PCLO, SPARCL1, ANXA2, POR, MAP2K4, PDXP, ENPP6, CAMKV, C2CD4C, GARS1, TF, P4HB, CUTA, HADHB, OXR1, HAPLN4, CA4, CNRIP1, LMAN2, BCAT1, ACO1, CNN3, CRTAC1, ASS1, SCG3, CARNS1, ALDH1A1, PEX5L, VAT1L, LRRC59, AP2B1, SERPINB6, HDAC2, MRPS26, ATP8A1, TIMCC, IDH1, LMBRD2, SGIP1, SHANK3, SERBP1, CHMP6, CALR, CRTC1, BLVRB, PRR36, ACSL6, AP3B2, SMS, RAP1GAP2, EEF2, SPR, SVIP, COASY, IQGAP1, CALB1, PHYHIPL, CAPN1, DPY19L1, COL6A1, CEP170B, DYNLL2, SH3GL2, PTPRA, SLC4A10, PACS1, ADGRL3, PTBP2, PTPRN, CKMT2, RIMOC1, RPN1, ICAM5, LGALS1, MYH9, RARS1, TAB1, FDX2, HARS1, MARK2, PALM, LZTFL1, CRACDL, MPP1, ARFGAP1

Column: CTM2-15-e70449-s002.xlsx-Table_S18-Unnamed_392
Genes (216): DNAJC5, TPRG1L, PTPMT1, PDXP, UNC5A, HYOU1, ASAH1, PDCD5, GLUL, PSMA1, EIF4G1, PYGM, PC, CADM3, AGAP2, CHMP6, PPP1CC, RAP1GAP2, CHMP1B, SLC25A22, PRKAR2B, KYAT1, MRPL13, BLOC1S2, PPP3CC, HPCA, TLN2, NAPB, RNF214, LINGO1, CYB5R1, PFKL, BIN1, CHGB, PCCA, CPE, NPTXR, BCS1L, HCN1, KCNAB2, EIF4G2, FCSK, ACTN2, MECP2, MLC1, CAMKV, CCNF, NECAB2, ARPC3, PPM1A, PSMA4, TCAF1, NPTX1, BCAP29, ABHD10, RPL21, CDH13, AGRN, NIPSNAP1, LMTK3, YWHAQ, GPRIN1, HAPLN4, NEFM, SEPTIN3, NAE1, DHRS7, CRYM, ZDHHC5, SORBS2, COTL1, DPYSL2, SYT11, SELENBP1, ELOC, GAD2, NUCB1, NEFH, EFHD1, LDHA, TRMT10C, PEPD, PAFAH1B3, ECH1, STX1A, ERMP1, PDCD6IP, CALR, PSPC1, DRG1, ACBD5, ADAM23, MRPS26, VPS26A, PODXL2, PI4KA, VPS26C, DPYSL3, CTSB, TNR, EHD3, ATP8A1, HPCAL4, PEX5L, CALB2, ESYT2, SRM, GATD1, TSLIG3B, RBM39, CBR1, GANAB, SLC8A1, MAPK1, HOOK1, GIT1, NTM, FEN1, NRGN, H1-2, SRI, FARP1, CA4, LMAN2, MTMR12, APP, ABCF1, ACYP2, FLOT2, GABRG2, CSPG5, EEF1D, NUMBL, GRIPAP1, MYDGF, MECR, TBC1D15, TARS3, VTA1, HACD3, PPP1CA, HNRNPD, FDXR, EEF2, PAK1, ATP5F1C, NARS1, PRR36, TMEM263, PDIA4, PTGFRN, CRYL1, EIF2B2, PHYHIPL, PCDH1, UBA1, ETFB, SEC62, UQCRFS1, SYN2, SH3GL1, FNBP1, SNX1, COASY, RPS15A, NECAP1, RAB8A, PCP4, PSPH, CRMP1, FASTKD2, SLC20A2, VWA1, SEC61A2, CPNE5, MPP2, TRAP1, FH, HSPA8, GALE, APLP2, CPT1A, NDUFA6, ERO1A, TMX3, CSTB, CRAT, ICAM5, CKMT1B, SLC4A8, LGALS1, FIS1, YARS1, ITGB2, ELP3, CDC37, RPS18, ABHD6, PRPSAP2, ACADVL, RPS21, NUAK1, SLC17A6, FKBP2, PSMB7, RPS3A, CNRIP1, SDHD, SPRYD7, SUB1, COPB2, CAMK4, TECR, SAR1B, ABHD14B, RAB18

Column: CTM2-15-e70449-s002.xlsx-Table_S18-Unnamed_399
Genes (227): TOM1, NIPSNAP1, GLUL, LAMC1, ADCY1, PAK1, SAR1B, BLVRB, HAPLN4, SNAPIN, SDHA, RBM39, OXCT1, ETF1, SHC3, TP53BP1, RAP1GAP2, TARS3, DLG1, TMOD1, NDUFA8, NUMBL, VGF, DGKA, RBM14, ACTN2, ABHD10, PGM1, ELMO2, ARPP19, SACM1L, SLC4A10, ATP1A3, ESYT1, EPHA4, SLC25A4, NECAP1, CMAS, SEPTIN3, CAMKV, NECAB2, TRA2B, FABP7, PPP6R3, MRPS26, NIPSNAP3B, ARHGAP1, STXBP6, PIP4P2, DPYSL2, CAMLG, GGCT, CDH13, PRKAR2B, GYG1, VPS13D, HSPG2, GRSF1, ILF2, PARK7, COX7A2, NUCB1, ABHD14B, APP, CRAT, GPS1, GNAI2, ATP8B3, IDH3B, PSIP1, VPS25, LSAMP, ERMP1, NAPB, UCHL5, ACYP2, TTPAL, HSPA12B, CACYBP, LGALS1, HPCAL4, NPTXR, ATIC, KHSRP, BLOC1S2, JPT1, MPP2, PIP5K1C, ENO1, GJA1, ATP2A2, ICAM5, SRR, MTCH2, GPD2, MX1, MLEC, TMED2, HACD3, ASAP1, ABHD6, ALDH2, MT-ND4, ADGRG1, PTPRN, CNTNAP2, CHMP1B, PFN1, PIR, ABI2, COASY, ALDH6A1, SORBS1, SYT11, MAL2, PRCP, PSPC1, C2CD2, UBXN6, PALM, PPP3CC, SARS2, CCDC124, HNRNPD, REEP2, SNX27, VAPA, AK3, PCYT2, ELAVL1, GDAP1, RUNDC3A, SPRYD7, SYN2, PFDN6, AQP4, PHKA1, TUBA4A, SPARCL1, CRMP1, MVD, CYB5R1, TRAPPC10, ATP1A1, TMEM65, EIF4A1, EHD3, GRM2, MPO, RAB1B, PDXP, RIN1, IDH2, VTA1, ATP8A1, HNRNPM, CTNND1, SPP1, NUBP2, ACSL6, NUCLEOLIN, CHGB, NECTIN1, ATP6V0D1, ARHGAP5, NDUFB8, CALB2, HNRNPAB, APLP2, NEFH, DYNC1I1, ALDH3A2, UBE2D1, KIF3A, ARPC4, EIF4G2, RABGGTB, ALB, ELP3, NLRC3, APMAP, CNRIP1, XRCC6, STT3B, LRRC47, ROGDI, CFL1, CALR, MT3, CRTC1, PSMA4, RPL27A, LZTFL1, NPM1, NPC2, MECP2, ERBIN, AMPH, GALE, NDUFB4, VAPB, BECN1, ARCN1, ASAH1, GNL1, SULT1A1, PSMC5, AGAP2, SLC8A1, TNPO1, GAD2, RPL4, PFDN4, TPRG1L, CEND1, CTNND2, CLINT1, TSLIG3B, MMAA, AP2A2, TM9SF2, DDX1, GIT1, CRYM, NRXN3, CNPY2, ADAM23

Column: CTM2-15-e70449-s002.xlsx-Table_S18-Unnamed_406
Genes (138): ADAM10, SCAMP4, PODXL2, RPS21, TIMCC, ME1, RBFOX1, VPS26A, MTMR12, MRPL13, PRKCE, LMAN2, CLINT1, AKT3, RAB35, PLCXD3, HSPA8, GIT1, MYL6B, AQP4, MCAT, SEPTIN3, GLYR1, ENO1, ITPR1, EFEMP1, TTYH1, SRM, SEPHS1, PCBP1, TARS3, VTA1, CLVS2, NUCB1, RIMOC1, HNRNPUL2, PANK4, GUCY1A2, RPL13, ATP5F1A, DTNA, NDUFA11, H1-2, MYO1D, NLN, LGI1, RAB8B, PFDN4, FIS1, TLN2, GRK5, PBDC1, UBXN6, RAB1B, NAPB, CIAO1, PSMA4, DLG3, SPRYD7, MARCHF5, C1QB, RPL26, KIF3A, HOOK1, MAP2K7, SFXN3, GABRG2, PLXNA2, MYDGF, TRAPPC10, APMAP, LONRF2, RBM14, NDUFB8, ARHGAP5, PYGM, AUP1, VPS13D, DYNC1I1, GRIA2, PCBP2, IQGAP1, ATP6V1E1, MECP2, C2CD2, SNX32, MVD, DEK, IQSEC1, PLCL1, SLC4A10, L2HGDH, PFDN6, DDAH2, BTN3A3, RPL30, VSNL1, ATE1, H1-10, DHRS7B, RIDA, DKC1, BRINP2, ACOX3, NT5C2, NUP160, CRK, PPP2R2C, NAP1L5, SEC61A1, STOML2, PTBP2, MYH11, HSP90AB1, FABP7, NOP58, BCAP29, NUP93, DPYSL2, GRM2, VAPA, COX7A2, ROGDI, ARFGAP1, ANKS1B, ERP44, MRPL46, ALDH4A1, HACD3, PRPSAP2, WASF3, ELOC, COASY, LZIC, PSPC1, USP9X, ALS2, NECAP1

Column: CTM2-15-e70449-s002.xlsx-Table_S18-Unnamed_413
Genes (339): MYH14, PHF24, HNRNPH1, ACO1, RAB3A, SSB, OXR1, ALDH9A1, HAPLN2, TOMM70, SLC25A22, DEFA3, NEFL, CAPS, CPT2, OPA1, TPPP3, DMXL2, TARS3, NECAB2, SEPTIN4, SEPTIN2, WDR45, ADAM11, TAGLN2, GFAP, HMGB2, HAPLN4, DHX15, FLNB, ACTR3B, NUCB1, GSTZ1, GSDME, ARL6, BCAS1, MPP1, NDRG1, KDSR, LMTK3, FOLH1, CARM1, HADHA, LONRF2, L2HGDH, FARSB, AGRN, NAE1, AP2B1, SCN8A, CRYM, NEFM, ZNF207, PRDX6, TLN2, ANXA6, ATP6V1D, ALDH1A1, CEP170B, GNA13, CACNA2D2, L1CAM, TF, DGKB, CYB5R2, HNRNPA1, FABP5, CSRP1, MACROH2A1, GALE, TLN1, CDK5RAP3, PPP1R14A, CDC50A, SNX5, OXCT1, HPRT1, SHANK3, KRAS, CAB39, TPRG1L, GPRIN1, SARS2, CAPN2, ACO2, PLXNC1, PSD3, MADD, UGP2, GLS, NARS1, SHANK1, HYCC2, DPYSL2, AP2A2, GDA, AHNAK, PSMD8, KCNA2, UBE2V1, SLC17A6, ITPKA, NPTX1, ERLIN2, PTK2B, ATP6V1H, ATP5F1A, AGL, RAB1A, LY6H, A2M, BLTP3B, SNX30, PDK3, DNM1, FN3K, ARHGAP1, HLA-A, NAA10, CLTC, ME3, LMAN2, PLXNA2, CAMKV, NEFH, RAB3C, GSTT2B, HSPA12B, RPS23, PDE2A, HNRNPU, HEBP1, SNCG, RNH1, DLG2, CNRIP1, ANXA5, PCLO, AP3D1, PPP3CB, CORO1A, FKBP3, SNRNP70, RGN, ATP6V0A1, SYNGAP1, COASY, SYN1, CD38, TTC7B, MAL2, TRIO, MOBP, UBA3, C3, NPC2, CPPED1, FMNL2, VGF, NQO2, SFPQ, QKI, CLIC4, USP5, VCAN, SLC44A1, RPS21, LANCL2, AMPH, RPS18, CD44, DPYSL4, SH3GL1, SLC8A2, CRMP1, DLG3, PRKCB, VDAC1, NPTXR, PIN1, CAMK4, HSPB8, EIF2B2, ENPP6, INA, MTX3, SNCA, GRHPR, GAA, DGLUCY, ATP8A1, PLS3, RPS16, DPP6, AP3B2, DEK, ADAM23, PLP1, SNX1, EZR, PHB1, EEF1D, KLK6, WDR44, SLC25A10, PRKAR2B, FSD1, AK5, ACACA, RIMOC1, ACTN1, ERMN, PRDX1, PSAT1, FGA, CCDC124, ST13, MAP2, PBXIP1, NUMBL, ATP6V1F, EFEMP1, UBE2Q1, CAPG, HK1, LGALS1, CLDND1, ALDH3A2, ALDH4A1, SHANK2, MRPS26, CNTN2, MVD, MCU, CAPN1, HDGF, PDXP, CPT1A, CACNG3, NUAK1, SYN2, CPE, ALDOA, CTSB, UCHL3, NSF, RAP1GAP2, GSS, DLGAP2, IGLL5, SYNGR3, ACAN, ACSL6, TECR, SYNJ1, PTPRN, GSN, BLVRB, ANXA2, MYO1D, NUBP2, PDIA4, ABR, SH3GL2, SH3GL3, DDX3X, SH3GLB2, ICAM5, TCEAL5, AP3B1, GNB2, RPS24, PAK1, BAIAP2, CP, CRYAB, ANXA4, PCCA, ASS1, RPL7, GRM2, COQ5, CALR, AQP4, FUBP1, GAD2, NT5DC3, SCN3B, PLCG1, ATP6V0D1, MAPRE3, ALDH7A1, TNC, CPNE5, PDP1, AAK1, CHGB, SFXN3, AGAP2, ITSN1, LGI3, ARHGEF7, PLEC, ANXA1, IQGAP1, MOG, WDR7, ALB, HSPH1, PRKCG, EPB41L2, RPS6, BSN, PCP4, CAMK2A, PIP4K2A, LGI4, NDUFB1, ADAM10, DYNC1I2, ACYP2, GCLC, NECAP1, EHD3, CRYL1, CAMK2D, MSI2, CARNS1, MSN, PMP2, SEPTIN11, PLCXD3, GIT1, JPT1, DYNC1I1, PGM2L1, VAT1L, MAP4, PTGFRN

Column: CTM2-15-e70449-s002.xlsx-Table_S18-Unnamed_420
Genes (261): ACSL6, GRIPAP1, PPP1R9B, MSN, SNRNP70, CANX, VCP, HSPH1, DMXL1, SHANK3, GSK3B, SCP2, SND1, SYNCRIP, PCLO, FNTA, ATP2C1, MRPL46, RPS18, ANXA5, CLIC4, RBP1, CNRIP1, CISD2, DIRAS1, RPA3, ZYX, GABARAPL1, EEF2, CALB2, TF, XRCC6, UFC1, CRYM, IGBP1, PCCA, GRSF1, ARPC2, PIP4P2, RAP1B, ALB, ACTN4, PIK3C3, HADHB, FBXO41, FLOT1, ABL2, ANXA1, CASKIN1, ACYP2, VAPA, PDCD5, ATP6V1B2, RPS19, SSB, PCDH1, MRPS6, MAPRE3, COQ8A, ITPKA, HSD17B4, HCFC1, LHPP, NCOA7, PRKRA, COPA, COMMD4, CRMP1, ARSA, TRIM46, AP2B1, ATP2B2, CYB5R1, MTMR1, PRKCG, NECAP1, PPP3R1, ACSS2, RPS2, PSMB5, CRK, LANCL2, PODXL2, AQP1, EIF4A1, ANXA2, SOD2, GDA, CALR, NDUFB5, MTARC2, LGI3, ALDOC, CAVIN2, DNAJC5, SIAE, PDE2A, WDR26, RPL21, CNTN2, RPL32, PTMS, ADGRL1, NEFM, GNAS, SCARB2, MDH2, CCDC127, ATAD1, GANAB, BAIAP2, GBP1, RPL18A, FGG, UBE2Q1, PEA15, TNC, PPP1R14C, GMPR2, MT3, ANKH, CD38, ASAH1, PAK1, RPL15, SYNPO, SH3GL3, ICAM5, CTSB, CSNK2A2, INPP5K, PAK3, NYAP1, CPM, NDUFB8, CHL1, GPRIN1, DRG1, NUMBL, PRRT1, STAT1, DYNC1LI1, RELCH, PRDX6, PGD, RBM8A, ANXA4, NRCAM, MPP1, CPT1A, RPS14, PNP, ACTN2, BSN, TECR, LAMA5, FKBP2, SEPTIN2, CTNNA2, CEP170B, PDE4D, PBXIP1, ACYP1, SORD, QDPR, ABR, RPL13, EPHX1, GNAI2, RPL35, CPE, DCTN4, ERC2, SYNJ1, NME2, HYOU1, PPA1, NPC2, CACNA1A, PGM1, MAPRE2, CPNE5, DDX17, SYN2, CNTNAP1, ACTR3B, VPS28, HPCA, NADK2, IQSEC2, LGALS3, PIP4K2C, CAMSAP3, LY6H, PPP2R5A, EPN1, NEFH, PC, GRM1, NCLN, PMVK, USP14, H3-7, KCTD16, RBM12, CRACDL, CAMK2D, HSD17B12, FARSA, HACD3, QKI, ERLEC1, SHANK2, GNB2, CD14, AP2A2, TJP2, RABGGTB, RAB18, FBXL16, HAPLN4, PPFIA3, PRKAR2B, PYGB, RPL23A, RPL34, TERF2IP, CAMK4, TAGLN2, SLC4A4, SLC12A2, LRRC57, ARPC5L, GLUL, DYNC1I2, NECAB2, SORBS2, VAT1L, LSS, KCNQ2, ALDH1A1, IGSF9B, COMMD1, COPS4, SNCA, POLDIP2, C3, DPP10, RPS3, PVALB, SNRPA1, NPTX1, EZR, AP3B2, MARK2, SYNGAP1, OXR1, PDIA4, CLUH, MAT2A, LRP1

Column: CTM2-15-e70449-s002.xlsx-Table_S18-Unnamed_427
Genes (154): CRACDL, OXCT1, HAPLN4, NDUFS2, NDUFA9, GDA, SNRPD2, SLC30A3, SERPINE2, ALB, LPGAT1, ERO1A, DYNC1LI1, SDHD, LDHB, COMMD5, PRKAR2B, GPRC5B, DYNC1I2, HSD17B12, PRKDC, RHEB, ABR, SLC12A5, NECAB2, CEND1, GANAB, CNRIP1, GPRIN1, NADK2, SHANK3, B4GAT1, CDH13, SYNGAP1, GALM, SLC25A12, ASPH, ACSL6, ABI2, BPNT1, PIR, CAMK4, AP3B2, ICAM5, PGM1, SORBS2, MTCH1, PRKCG, SLC25A4, FAM107B, C3, FLOT1, CHRM1, DYNC1LI2, IGSF9B, PVALB, ARL6IP5, CRYM, FBXL20, RPL29, CNTN2, MT-ND4, SERPINI1, TXNDC5, POLR2H, ALKBH4, APPL1, SLC6A11, GC, MTMR1, ABCD2, CEP170B, PFDN6, TWF2, LHPP, ABHD17B, NYAP1, ABHD12, CPE, CENPF, GRSF1, ABLIM2, NDUFB8, BSN, RPL36AL, NPTXR, CYP46A1, MAT2B, ANXA6, NENF, PSPH, EPHX1, GFM2, SYNPO, MAGI1, MAPRE2, OXR1, SFXN1, PYGB, FAM171A2, PTPRN, RAP1GAP2, GLOD4, PC, SSR1, DMTN, NDUFB7, DPYSL5, ANXA5, PIN1, PDXP, SUCLA2, DGLUCY, PRDX6, MARK2, ERC1, SEPTIN2, CRMP1, SYN1, MOBP, SCG3, TUBB3, SLC25A10, ENSA, SYN2, HACD3, PDCD5, CD14, COPS4, OSBPL2, PAK1, GBE1, SORD, SH3GL1, LY6H, EPN1, GMPR2, CAMSAP3, MRPL23, LGI3, CSNK2A2, ALG2, PPT1, PGAM1, KATNAL1, VPS16, BRAF, FARSA, CXADR, NRCAM, POTEI, RABGGTB, STAMBP, CD200

Column: CTM2-15-e70449-s002.xlsx-Table_S18-Unnamed_434
Genes (532): SLC8A2, PCDH1, SH3GL3, VAT1L, GSDME, ASPA, ERMN, DGKB, STX7, CAMK2G, PSD3, CASTOR2, PPP3CB, SNU13, MAPK3, ABAT, RPL17, GRIA1, ATP6V1H, ANK2, DPP6, PLEKHB1, TPP2, PTMA, PCBP1, LYPLA1, DNAJC6, HRAS, RPS9, BCAS1, IQSEC1, KCNAB2, NEFL, FGF1, GDPGP1, LMNA, TMX3, ALDH2, CNRIP1, FKBP15, HNRNPH1, HAPLN4, OPCML, NAPG, AK1, NECTIN1, INA, COX6C, ALG2, CP, DDT, RPS18, CALD1, LHPP, EIF3E, MVP, RPS4X, ERP29, GLOD4, GDAP1, DMXL2, ADGRL1, IGSF8, SYNPR, SNRPB, DCTN4, SLC6A11, OSBPL2, TFAM, PCCA, RAE1, SYN1, CORO1C, GPM6B, DHX9, EIF2S2, EHD3, RGS14, WDR7, IPO7, MYEF2, LRRC4B, PDE2A, TBCD, DLST, INPP5J, NPC2, FBXO2, SPARCL1, ILF3, LRPPRC, ELMO1, AKR1A1, NDUFB10, ATL1, PCYT2, PRKRA, DYNC1LI1, GPI, PTGES2, CPM, CLASP1, SCP2, EIF4A1, NPTXR, PRRT2, DKK3, ARHGAP5, SYNCRIP, NSF, UFC1, CDH13, PRNP, ATP2B4, TBC1D10B, SYT1, MYH14, CPNE8, RO60, PVALB, RPS3, CNP, EPHA4, PAK3, GABARAPL1, NUDT14, LY6H, L1CAM, HNRNPK, CA4, PLS3, SLC25A12, TAGLN2, CRACDL, SIRPA, BCAT1, NOS1, ATP6V0D1, PGAM1, RSU1, PIP5K1C, HLA-DRA, LAMA5, RAP1GAP, DYNC1I2, PADI2, SEC11C, SLC25A18, LMNB2, VGF, DCTN1, NDUFV1, MT1E, RTN1, OLFM3, PDPK1, MPP2, NRCAM, SLC25A25, CRIP2, ASRGL1, KTN1, CLUH, PACS1, NDUFV2, RPS13, ATP6V0A1, UBE3A, IQGAP1, ME3, CMPK1, SEPTIN4, TRIM46, AP2A2, CYFIP2, PRKDC, NCOA7, CAMKV, NCAM1, SEPTIN2, TPRG1L, ARFGAP1, XRCC6, GARS1, NEFH, NDUFA8, RANGAP1, FAHD2A, NEFM, CPNE5, CPE, CDC50A, PGM2L1, DPYSL5, RPSA, EGFR, NDUFA13, LAP3, UQCRC2, ETFA, ACOT8, MBOAT7, PPP1R14C, NDUFA12, SNRNP70, TIAM1, ACTR1A, CAMSAP3, CACNA2D1, SLC30A3, DNM1, CRYM, QKI, PPFIA3, AP3B2, ANP32A, TGM2, TCEAL6, ADAM23, HSD17B4, CCDC93, TMSB10, TJP1, RAP2A, CDK14, FAM120A, ATP6V1A, CHL1, EEF1D, EPN1, DMTN, DPYSL3, GPD1, ACSL6, MAPK1, SAFB, PYGM, CCAR2, LAMC1, OXR1, MAG, NT5DC3, MAP2, NRXN3, RTRAF, NECAB2, ARSA, RPL4, AP2B1, CORO1A, GATD3, TPM4, ICAM5, GLUL, RPL13, H2AZ2, SNCA, LINGO1, SLC17A7, NUP62, CNBP, AP2S1, CDC42, PCCB, RAB1A, ACADSB, HIBADH, SH3GL2, RAC1, TWF2, RPS20, ETFB, VARS1, RPS14, ACADVL, STXBP3, CORO1B, CNTN1, ACTL6B, SCARB2, DRG2, TERF2IP, ADD1, HSPA9, SYT2, SNCG, CA2, TPR, TJP2, GALM, RHOT1, GSTP1, ALDH1A1, ENPP6, CRMP1, SCN2A, NECAP1, PALM, PRPF8, ARHGAP35, AAK1, PTK2B, GSK3B, FH, IDH3B, GMPR2, ACOX3, FXYD6, PGK1, PGD, NID2, ACO1, FUBP1, ERLIN2, MAL2, ABHD11, CARNS1, GMFB, NRXN1, DDX39B, PRDX6, DYNC1I1, TXNL1, AGRN, NUDT3, CPNE4, ABR, GAA, DDX3X, ITPKA, MPP1, PPP1R14A, RAB24, LGI3, LIPE, SGSM1, PGM3, CMAS, EIF4EBP2, RACK1, CTNND2, SYN3, VPS13A, CLTC, SF3B4, PXK, PRKCB, ATCAY, GNB2, PPT1, BCL2L2, LSAMP, RPS16, ACTN2, HP1BP3, TLN2, ELAVL4, ANXA5, PEPD, PAK1, VPS26B, ATP2B2, H1-0, CLIC4, FARSA, MRTFB, NPTX1, SEPTIN5, AP2M1, C3, HSPA4L, MINK1, CPLX2, TSC2, SFXN3, PAK2, HNRNPU, RAPH1, CADM3, HADHB, LMAN2, ARCN1, KCNA2, ANXA6, POTEI, PGRMC1, MACROD1, STX17, HSD17B12, ACTR3, ASAH1, XRCC5, SYN2, CLDN11, DAG1, GPRIN1, ABHD10, ACTR2, CKMT2, HADHA, TIPRL, HNRNPF, APOE, MOG, NUCLEOLIN, AMPH, ANXA2, TARS1, GCLC, CEP170B, RAB3A, QDPR, EZR, CCDC6, SIAE, MYO1D, STXBP5, RHOA, PTBP1, FHL1, ILK, GDI2, FNTA, HNRNPM, CARMIL2, RAP1B, HNRNPD, GNAO1, MARK2, GNG2, PTPRN, HBB, BTBD8, CNTN2, RPL35, OXCT1, ACAN, TNC, LARP1, RAB2A, IDH1, ILF2, SLC12A5, UFSP2, FLOT1, FABP3, TMEM163, TAB1, CD9, DDX17, IGSF21, ANLN, ZYX, PMP2, AVL9, GPHN, FLNB, PHF24, RNH1, ASS1, MRAS, NRN1, NPTN, STUM, PRKAR2A, PGM1, COPS4, RAB3C, CPPED1, HEBP2, APMAP, UCHL1, BAIAP2, RBP1, SSB, H2BC7, MACROH2A1, PRKAR2B, NDUFS8, ACSS1, SV2B, BSN, GDA, SYNPO, MYH9, MBP, MOBP, ACOX1, PLP1, CSNK2A2, ADAM22, SYNJ1, UQCRH, SVOP, SUCLA2, NENF, TNR, DDAH2, CPNE6, MAPRE2, ACAA2, PPA1, FN3K, ACTR3B, RUVBL1, SHMT2, DDB1, GIT1, WFS1, GRHPR, PLXNA1, FABP7, BBOX1, LAMP2, DPP10, SYNGR3, ABI2, TCEAL5, ACTN4, UBE2N, WNK2, DNAJC5, GNAI2, EMC1, NUMBL, SYNGAP1, TBC1D24, CAMK2D, RPL6, RPLP0, PRKCG, PRKCD
